Paper: PMC11622106
Gene lists read by software from the paper's tables and supplementary files (Rummagene). Names were converted to human gene symbols, whatever the organism studied; row order is not kept.

Column: ol-29-02-14824.nxml-Table_II-Biomarker
Genes (9): NRAS, BAP1, VDR, BRAF, TERT, MITF, MC1R, CDKN2A, HAPLN1
